Paper: PMC3430388
Gene lists read by software from the paper's tables and supplementary files (Rummagene). Names were converted to human gene symbols, whatever the organism studied; row order is not kept.

Column: v1.xml-Table_1-Mouse_ortholog_of_target_gene
Genes (5): AFF4, B3GNT5, KIAA0930, LRRTM2, PLAA
